Paper: PMC8529760
Gene lists read by software from the paper's tables and supplementary files (Rummagene). Names were converted to human gene symbols, whatever the organism studied; row order is not kept.

Column: 12935_2021_2252_MOESM1_ESM.docx-0-mRNA
Caption: Tissue microarrays containing 80 colon cancer samples (HColA095Su0**1**)  Additional file 1: Table 1. qRT-PCR primer sequences
Genes (9): TIMP1, HSPB1, CXCL1, S100A13, PPP1R14A, SPINK1, CSRP2, CEBPD, TPM2
